Gene lists read by software from the paper's tables and supplementary files (Rummagene). Names were converted to human gene symbols, whatever the organism studied; row order is not kept.

Genes (10): BRAF ARID1B ETV4 RAD50 EPHA6 APC IRS2 TP53 TNKS2 INSR
Column: jcav12p7300.nxml--Genes
Caption: genes were compared between patient groups that were categorized by each clinical variable (Table **2**)  List of significant mutations that showed different frequencies between patient groups by selected clinical characteristics(N=144)BRAFEPHA6(N=93)APCETV4(N=165)TP53(N=81)INSR(N=134)ARID1BTNKS2(N=45)RAD50IRS2

Paper: PMC8734410
